Paper: PMC10796972
Source: Rummagene, which extracts columns of genes from supplementary tables. Genes are given as human symbols even where the study used another organism, and not in the table's order.

Column: mmc1.pdf-44-MCP-4
Genes (9): CCL20, CCL7, CCL8, CCL4, CCL2, CCL17, CCL19, CCL3, CCL23
